Paper: PMC9478091
Gene lists read by software from the paper's tables and supplementary files (Rummagene). Names were converted to human gene symbols, whatever the organism studied; row order is not kept.

Column: 41396_2022_1274_MOESM4_ESM.xlsx-TCA-Unnamed_1
Caption: respectively, corresponding to late intracellular parasite stages (i.e. trophont and sporont) (Fig. S3, Table **S2**)  Table S2
Genes (7): POR CS IDH2 ACO2 CYP11B1 MDH2 TWIST1
